Gene lists read by software from the paper's tables and supplementary files (Rummagene). Names were converted to human gene symbols, whatever the organism studied; row order is not kept.

Genes (287): STK38L, PPP1R10, DNAJC3, EIF2AK4, CYBA, LARP1, CCR1, RNGTT, HCST, ZNF90, HLA-DRB1, ACACA, CREM, NDUFA12, XKR6, GTF2A1, RPS19, CORO1A, ELF1, PIK3CA, C1QA, NHSL2, HLA-A, ATP2A2, CD74, HLA-DQA1, IL1RAP, MAP3K11, HIVEP3, KDM3A, RC3H2, ASPH, LMO2, SIGLEC10, RASA1, HERC1, AKIRIN1, RACK1, PTPN9, GNAS, EIF2B3, PPM1H, SYK, TMEM127, RNF138, RAB7A, GNB4, CTSS, POGZ, DCAF1, RFTN1, SLC12A9, SLC16A3, RGS19, SPI1, TYROBP, CST3, N4BP2L1, ITGB1, NPC2, ACER3, ENTPD6, CNPY3, AMPD3, SMG7, TMSB4X, C1QB, PTPRJ, TMEM192, DHRS7, MLLT10, N4BP2, ALDOA, CLIC1, CHCHD10, GUK1, SDK1, SAT1, ESRRA, HLA-B, NCKAP5, CAPRIN1, NAAA, MANF, ITGA5, CLTA, UPF2, RPS27, CD164, TMEM106A, SPP1, MED14, URM1, MT2A, APOE, MKNK1, VOPP1, RPS23, MAP7D1, MARK4, RNF2, BCAP29, MTMR4, JTB, NDUFV1, SUN2, WNT5A, SERP1, MYO1D, CTSH, RPL35, METAP1D, PIN1, DENND4B, CASP8, HSPA1B, TMEM268, CBX3, ARSB, VASP, IKZF2, RPL37, RUNX1, AOAH, GGA2, COMT, TM9SF3, HAMP, PLA2G4A, RPL38, OST4, CD81, LPCAT2, PTAFR, PIK3C2B, PPP2R5E, IL10RA, LARGE1, HLA-DRB5, GOSR1, RNF4, RPL13, TNK2, ITGB2, FNDC3A, PDE4B, AGPAT3, PGK1, TRAPPC8, LASP1, FXYD5, DCLRE1C, CD14, ARHGAP15, PHF6, KLHL20, ESCO1, DMD, VSIG4, TRIM27, EED, HSPA5, MOSMO, CAPZA2, DYNC1I2, SUMF1, JUNB, SIGLEC9, TLR5, USP22, TRIP11, HM13, CALM3, APOC1, GCC2, FAM117B, MAP3K13, PFN1, MORC1, SELENOT, GOLGA5, ELAVL1, SMARCA1, USP3, HLA-DRA, BCL6, MIB1, CANX, NAGK, RPS27A, GSN, MORC3, ERBB4, RNASE6, B4GALT1, ZFYVE16, MPPE1, TMEM176B, ABAT, EIF4ENIF1, RHOG, HNRNPA0, RPS18, CYTH4, EVI5, FILIP1L, RPL21, IFNGR1, POU2F2, FCER1G, FLVCR2, TSG101, NEDD9, ST3GAL2, CHD8, SRP72, PTK2B, SASH3, NCF1, TNPO2, STAB1, ZNF292, DENND1A, VTA1, SUB1, PITPNA, PIK3AP1, HERPUD1, OPA3, PHC2, EFHD2, DDB1, ELAVL4, RABEP2, MVP, HSPH1, FHOD1, GNB2, BCOR, CTSC, LCP2, PLTP, DDX5, FKBP5, ARPC1B, FCGR2A, MCUB, TRAF3, WDR48, C1orf162, PRNP, TMT1A, PSMB5, LTBR, PRPF40A, BIRC2, NOSIP, UBE2N, CTSB, CYRIA, CCNI, GRN, ACTR2, PIK3IP1, EEF1A1, RPL27, RAB31, TEP1, SRPK1, DEGS1, CD68, TMBIM6, PLXNC1, CHD2, KCNQ5, GPBP1, GNPAT, HNRNPA3, QTMAN, ZNF652, CREB1, FAM53C, FCGR1A, MSN, SHOC2, GDI1, RPL13A
Column: 12974_2023_2987_MOESM6_ESM.xlsx-Sheet1-Unnamed_2
Caption: MHC class II protein complex assembly and related activities (Fig. 4F, G, Additional file **6**)  Additional file 6: Table S6. 288 SCENIC-identified SPI1/PU.1 target genes

Genes (2231): CACNA1S, KLHL29, STX1A, UCHL1, SMYD4, NEMP1, GGA3, CADM3, ADARB1, CYP1A1, ACOT13, CTNND1, TNXB, BEGAIN, MKX, KRT77, PPM1E, SSX2IP, NSMAF, ABHD17C, UQCRH, PHF20L1, ZFYVE28, UNC5D, LARP4B, SLC9B2, CSMD1, ATP5MC1, TMEM120B, PPP2R2B, NKX6-2, SUSD4, ZFAT, MTERF3, MCRIP1, COMMD7, PCDHA9, FAM110B, GPSM3, NF1, COL12A1, PITPNC1, SUSD6, ONECUT1, PSMD14, MTNR1A, GZF1, FAM53C, METTL24, RCOR1, KCNQ1, SEMA4F, MRPL55, KLHL7, LRRTM4, FN3KRP, DCBLD2, TAF3, TRMT61A, QTGAL, ZNF721, TRADD, DAXX, TMEM131, CSMD3, MCC, CUX2, ANKRD13A, LRRC41, DDHD2, CCL17, SGK1, SLC39A1, SLC39A9, APC, EIF3E, CBLN2, TUFM, SIRT5, ARFGAP3, SESN2, FADS2, ANO6, CCDC14, RASA1, THAP2, AP1S3, MPHOSPH10, TNIP1, SLC8A3, PTGS2, PRC1, ACAP2, CCDC28A, CEP162, ZNF521, RB1, FAM76A, ZMYM6, FBXO16, CACNA1G, CDC42, RCN2, ACVR1B, WAC, KCND2, ANGPTL7, KRR1, DDX10, GPR12, PCDHA8, LIN54, DPY19L1, TBPL1, CNTN5, DDN, TM4SF19, GPR137, ARHGAP20, PARK7, FSTL1, TMCC2, MLF2, VWA3B, PRRT2, MMP15, MRPS18B, CTTNBP2, COL4A4, UBTD1, VWC2, TPT1, PLCL2, CYREN, KALRN, PTPRG, ENTPD5, PYROXD1, ZNF778, ESPNL, ZNF250, VTI1A, CCDC191, SLC43A1, SLC17A5, MSX1, TLCD5, P2RX4, PTK6, RAB3IL1, HPS4, MAPK10, CALU, NEB, RPTOR, RELL1, CEP290, MDH1B, BMAL1, GNAL, LHPP, LRP5, MTCH1, HSPH1, VSNL1, COMMD3, PPP3R1, TEX2, HECTD2, MRPS26, BTF3L4, PYCR3, SPCS2, TTBK1, PAFAH2, LDHB, GPR15LG, EIF5A, FBXL8, SIAE, DOCK4, TMEM267, ING1, CCDC141, HSP90AA1, ARAP2, ASIC1, ANKH, STK32C, SEMA3F, MLLT11, GSPT1, RAI1, SYBU, CHRM3, TRIM66, LRCH3, CBX1, ST6GALNAC3, MEGF9, PCMTD2, MINPP1, UTP11, AKR1A1, MTHFSD, SF3B6, SPAG9, CLCN3, ARMH4, NOL4, TMTC3, DAPK1, ABTB2, RBL1, IL12RB2, SMTN, PSMG1, RIT2, REEP1, RBFOX1, ZNF331, TMEM91, RAB10, RIGI, GTF2F2, NCOA1, H2AC18, STOX2, WASL, PPHLN1, GPR3, KNDC1, INO80B, NELL2, PODXL, NMRAL1, CDC37, PPP1R8, STAU2, CTNNB1, NUFIP2, ADAMTSL5, ABRA, INTS10, PWP2, GINS1, HPCAL1, GPX6, ADCK5, LMO4, NCAPD3, ZNF441, TRMT5, MIPEP, MYO5A, EFR3A, COG5, EGF, MTSS2, MRRF, PDE1A, AKAP13, GRP, LSM6, ZNF841, FRS3, NRL, PNO1, VIM, EIF4G3, PURG, CNNM1, SEC22C, CXCL12, DRAXIN, MICAL2, MATN2, P3H2, TANC2, MEA1, LYNX1, KIN, OPN3, SPRED2, ARMH1, BLM, CCSER2, NETO1, ZNF408, AKT1, TP53BP1, PHACTR1, PTCHD4, RASGEF1B, ATP2A2, TFR2, MBNL2, ASPM, NME1, BRI3BP, HNRNPLL, MBOAT7, TYMS, MOAP1, NEIL3, TSPYL4, DIRAS2, MPHOSPH8, MAP2, DGKI, C10orf67, SPHK1, UNCX, DIPK1B, GALNT7, SEMA5B, NHP2, CRKL, USP13, SKIL, LRRC4, DHRS12, RICTOR, TMEM151B, TTC4, PDE8B, ATP6V0D1, TBC1D4, SYT3, SETMAR, ANAPC11, CRTC3, RHPN1, CAB39L, LBH, PDCD2L, ENTPD7, NOP58, ISCA1, NDUFS3, TUBA1B, FYTTD1, COA7, ST3GAL5, UBAC2, ZNF548, FBXO10, KIF3B, TANK, MAD2L2, TLCD3A, PRKCB, FNBP4, THG1L, MFAP3L, ARMH3, ADARB2, ASTN1, CSDE1, RNF144A, DHX58, METAP1D, HYLS1, TDRD3, ACTR3, YBX2, FAM78B, ARL16, MRPL33, ZNF496, MXD4, CHST15, ZBTB25, FXYD6, ARHGAP35, MTCL2, ODAD4, CNTNAP1, TAF13, CHAC1, RPL11, MMS19, TMEM106C, CALB1, C11orf58, MTMR7, CLUL1, ENO2, AQP9, CACNA1D, BBS7, SORL1, B3GNT4, PPP3CB, SWSAP1, ATP8A1, KDM2B, USP2, STARD5, AUTS2, CTDNEP1, NELFE, BLTP2, UBTF, KDM3B, IPO9, NFKBIB, KIF5C, MAD1L1, LRRFIP1, RGL3, ABTB3, SIK2, BCAP29, PEX26, TCAIM, ARL9, UVSSA, CHL1, RPRM, ZNF384, RPL32, GPR158, ABRACL, ANKIB1, TNFRSF21, PREX2, GRM5, GLO1, GIT1, TXNDC17, ELAVL4, SND1, SLC11A2, DAPK3, SYNGR1, FBXL13, FOXRED1, C1GALT1, ACAD10, KIF2C, CNEP1R1, ZNF329, DST, PCDHB1, LMTK2, SCG3, PLEKHA6, ERICH1, FAM3C, RMP64, MPRIP, IKZF2, INSM2, CTNNBIP1, PRKAR1B, ZRANB2, ZCCHC3, THRAP3, TRIM41, MTDH, GABRB1, PPARGC1B, PGM3, ARMC9, PLPP1, ATP2B4, RPS26, SCN8A, DMC1, STRADB, SF3B3, CLU, ADAM23, NKIRAS2, TRNAU1AP, TTPAL, BCL2L12, HDAC4, FOXK2, RFLNB, RRM2, VGLL4, ANK2, SMARCC1, THUMPD3, EME1, CDH9, SLC3A2, DNAJC7, RNF139, TRAPPC1, DIP2B, MED12L, SHANK3, SART3, NLK, KHDC4, NUMA1, DEK, DUS4L, ZBTB8B, METTL25B, PARD6B, EHMT2, PKIG, PRDM16, FAAP24, ADCY5, KMT5B, RPS6KA2, UBN1, PRRC2C, TRIM46, SAMD15, STRN3, PLCL1, MAP3K4, PITRM1, LOC728743, MSH3, UST, SIL1, FRAT1, KLHL26, PLPPR5, RESF1, DOHH, FEZ1, CYB5R5, NIBAN1, NUP43, ATG7, CDKL1, SLC31A2, MEIOB, MBNL1, FUT7, ATIC, CYB5D1, PRKG1, TMEM132B, NMRK2, RBM11, SH3RF1, OCIAD1, ARL15, KRT222, RRAS2, LRRN4CL, TPM1, PRH1, RBFOX2, MSGN1, JPH4, GLCCI1, SMURF1, STK38L, LRTOMT, MRPL21, BRINP2, PAAF1, TTC31, PALS1, VARS1, CYTH1, FAM135A, GRIA1, OXSR1, DAB1, PPM1G, NRXN1, ZNF280B, AGPAT1, ZNF697, TGFB1, GABARAPL2, FGF11, PCDHA11, MYT1L, NSRP1, AFG1L, HECW2, PEG10, TBC1D20, NAV2, METTL2A, IDH3B, PTK2, DSN1, NSD2, STMN1, IRF3, GTF2F1, FAM204A, C1orf174, SNX10, SCNM1, COX6B1, ATXN1, SOCS6, MAN1C1, SRPK1, ASB13, CFAP210, STAT1, MAPK1, APH1B, UNC80, CCNI2, TRAF6, ALYREF, BLVRB, EML5, MGAT3, CNOT8, HLF, MCUR1, RAB4A, BASP1, FBXO42, KSR2, PJVK, RHOBTB3, CLSTN2, IGFLR1, FAM47E, MSRA, YWHAH, SACM1L, KLHL42, PADI2, SFSWAP, RAPGEF6, SAP30, RBMS1, TMEM169, RUNX1T1, OR11G2, TBC1D9, EPB41L5, CCNE1, MED10, UBP1, WTAP, TRAK1, EXOSC9, HAPSTR1, SLC25A4, SATB2, TMEM145, PDE4DIP, ZKSCAN5, GUCY1B1, IRX4, ATP2A3, CMTM2, POM121L2, PCNX1, PAK2, ETV3, AGL, MCTP1, PANX2, NAA15, OARD1, TTC19, RPS11, COPE, ELOVL7, BRAP, ZMYM5, MTCL1, MAP1LC3B2, SYN2, CYB5R4, RFC4, DUSP23, SFMBT1, NPLOC4, KLHL2, RAB7A, DCTN2, DZIP1L, FDXR, GRK3, TMED4, ZCCHC14, PALLD, CNGA3, CEMIP, MTERF1, AMPH, CLIP4, CNGA4, MYLK4, ATMIN, P3H3, TIGAR, MFAP1, ZWINT, VPS53, R3HDM1, GRIK2, AGAP1, DHX16, MAP1B, HAT1, MACROD2, RAB11FIP3, TANGO6, PRICKLE1, GAL3ST3, TNFRSF19, PLEKHH3, SGK3, LYSMD2, SATB1, GNG3, KLHL8, SDCBP2, TLN2, TMEM60, RPRD2, VPS13D, PCDHA5, PRKAA2, RINT1, DOCK1, ABHD12, USP39, SH2D4A, INPP5F, FAM131A, CCNH, SLC12A5, TJP1, FGF12, CPT2, INSYN2A, CACNA2D3, BAD, KCTD7, CELF2, MAPK13, BTNL9, MLX, EXOG, ZNF516, H1-3, EPHB1, MTHFD1L, GPR155, CDC42EP3, MXRA7, FBXO7, RGPD8, COG3, ANKRD28, MRPS27, LGI2, SORBS1, POLR1C, NMT1, NUAK1, EML6, BDNF, YPEL5, PLEKHA5, TMEM65, GNPDA2, SYVN1, SCUBE2, MEX3C, N4BP2L2, MRPL13, GHSR, VPS52, LYRM7, DDX19B, AIG1, VWC2L, CACNA1A, WASHC4, ASB7, SSU72, NSD3, ABLIM1, CNTROB, NCK2, SLC29A2, FGD4, KPNA2, RGS20, MARK3, LRRFIP2, CDC40, FOXP1, UBE2H, WDR17, GTF2B, CCDC90B, TUBB, PTDSS1, EPB41L2, SERGEF, TTC9C, CDC42BPB, ZFP91, F3, SLC60A1, HLA-DPB1, GPM6A, EWSR1, FBXO34, TTK, ARIH1, ATP1A1, PNP, FBLL1, NCOR2, GATA3, ZMAT4, EEF1AKMT2, DDAH1, SNRK, KRIT1, AZIN1, BPHL, AKR7A2, SLITRK3, SYCE3, CARNMT1, LCLAT1, UNKL, OR8D1, GABRA1, VASH1, TSEN15, ATP1B1, UTP4, CYB5R3, HTR3B, RAPGEF4, ADCY2, IQGAP2, HSPG2, FRY, SIRAL1, JPH1, GRIP1, PLTP, KIDINS220, G6PC3, ACACA, TFAM, ICA1L, ENTREP2, MIB2, ZNF780B, EVI5L, MDH2, EEF1AKMT1, NCBP2, TBC1D9B, ATL3, DLEU7, WBP1, GABARAPL1, RPS27A, IRF2BPL, KIF5A, PFKFB2, KCTD1, SAMD4A, SYNRG, PGBD2, EXOC7, L3MBTL4, SALL1, SRI, KIF1C, CEP68, AFMID, SHC3, OTUD3, HCN1, KAT6B, SLC44A1, DENND3, IKZF4, NFYA, USP45, PHC2, SH3GL1, SEC31A, SAMD12, SLC8A1, GSTCD, RPS6KC1, TSPAN13, SNAP91, KLF14, KCNJ1, SPATA24, TPRA1, DLGAP1, KAT6A, RGS4, CPNE4, UBR4, PCDHA12, FANCC, ST7, PFN1, SETD7, CYRIA, SNX29, RUBCN, GSTK1, RNF8, KCNV1, CHST11, ZSWIM6, RPS13, AGXT2, FBXO46, MAML2, SLIT2, ADNP, HDAC9, ARHGAP10, FBXW7, CENPK, MANF, BTG1, PLS1, MRPS7, NDUFB4, RPL5, STK17B, IFT172, LIG1, ANAPC7, SPATA13, ITGAE, CIAO3, YIPF3, RNASE4, PCDHA6, SCN2A, AP1S1, PKNOX1, KY, CMBL, GGT7, SUSD1, OLR1, RTN1, FOS, SRC, DVL3, ACAD9, FHOD3, WNT5A, PFDN4, ARVCF, LAMC1, AMDHD2, HSPD1, OPCML, GGA2, MDK, WDFY3, TUBGCP2, TFAP4, TCF19, DLG1, MCUB, ARHGAP26, ELMO2, ARPP19, TRPC4, ZNF397, PUS1, ARHGEF11, OR4K5, NUP133, OGDH, CIBAR1, PHOX2A, MYH10, CAMSAP1, MEPCE, KLHL23, CREB3L4, P4HTM, SNED1, FYB1, GPNMB, BID, DCAF13, NIPBL, TEKT1, COG4, PBX1, PRDM2, ASPSCR1, RPP30, GNPTAB, CEP89, OSGIN2, SYT4, UQCC2, PHTF2, ATP2B1, TSG101, C11orf24, PRIM1, MVD, KCNMB2, CACNB2, ASAP2, SLC2A12, STX7, HPS5, TRAK2, KCNQ5, GTPBP2, CDKL2, CNNM4, APP, CYP2U1, ARIH2, TRAPPC11, BBOF1, STXBP1, SLC22A5, AVPR1B, CHST13, ATF7IP, FKBPL, DYNLRB1, RIOK2, TRIO, DCLK3, NME5, GNA12, IRF2, MARCHF10, CHRM1, CCDC174, HDAC10, SRGAP3, EHD3, SLC2A3, ITGAX, ARID5B, NLN, ARHGDIG, SHROOM3, PRR16, SLC25A37, PTBP3, NFYC, RREB1, USP32, CA7, DCAF5, ENTPD4, P3H1, FBXL16, FAM110C, ABLIM3, TMEM8B, PGBD3, SGCZ, DPP8, TMED8, STK38, SLC38A1, ERH, SLC2A11, RFTN1, MME, PLEKHG5, RHBDD3, RUSC2, NSMCE2, DHPS, ELMO1, E2F1, UBE2V1, DCLRE1A, TIPE3, HLA-DMB, GRIN2A, RBBP6, CSNK1A1, SLC25A24, ARHGAP24, SMIM43, TUB, LRP6, PRKRA, PRDM15, C6orf136, VMP1, PFDN1, PI4K2A, ZFHX3, WHAMM, THOC7, SGTB, HDAC1, SLC66A3, DEDD2, RPL4, ANKRD40CL, ZBTB38, GNAO1, BRCA1, MTOR, LTO1, COL4A3, PGCKA1, TBC1D22B, RALGAPA1, TSHZ2, SHMT2, MSI2, HMGA2, UBE4A, KLHDC3, ROCK2, TRIM2, TIPARP, COQ8B, NCAM2, PCP4L1, SHISA9, LTBP2, TBC1D12, FAM171A2, DNAH7, PRRT1, BTRC, TXNRD2, CACNA1C, LYSMD1, RASSF1, GRIN2B, DTNB, TMEM50B, ALAS1, EFHD1, INSR, KCNMA1, FUT9, UBR3, C1orf21, MARS2, SORBS2, SLAIN1, DUSP19, CNTNAP5, NCALD, GLS2, SCN1A, CACNA1B, SINHCAF, RORA, MYH15, NRXN2, PSMB4, RELB, PHF12, SPA17, BSN, CAMLG, TP53BP2, CCDC6, RPL6, LRP11, MRPL18, OGG1, MZT1, SORT1, P3H4, RIMKLB, RPRD1A, IFFO2, DCAF1, ATF7, NOP56, DERA, TTI2, LPXN, ABCE1, GNB1, FOXO3, UQCC3, RNF11, RIMKLA, CNRIP1, MAFB, CHORDC1, CUBN, RBKS, USF2, RARG, PSPH, RWDD4, PDPK1, FLRT2, PLRG1, AFF1, C12orf76, TAF1D, HINT3, GRM7, MRPL50, CD68, COL5A1, ANKS4B, WSB2, RBFOX3, HSPE1, MSL2, ZWILCH, FMN2, N4BP1, CCDC142, MINK1, COX6C, DGKA, NOS1AP, PLEKHO1, SYNGAP1, NCAM1, AKAP8, LURAP1, MTBP, PCNX2, TMEM9B, GABBR2, SELENOW, SLC39A7, TADA2A, MYL6B, DRD3, MRTO4, BBX, BAALC, ARHGAP1, ZNF543, BMPR1A, ZNF677, OSBPL10, ZFC3H1, CCND2, ZNF655, FZD5, TIAM2, DCSTAMP, ZSCAN22, TMEM117, BIRC6, P4HA2, MEF2D, MRPL27, TUT4, NUDCD3, RELN, HACL1, OPRK1, MAPT, STYXL1, TFIP11, PROM1, DNAH9, KIRREL3, ACBD6, LYSMD3, IGSF9B, PPARGC1A, BICRAL, SEL1L, ESS2, TTLL13, TCOF1, MAP2K5, ACADVL, PCGF6, FAAH, LDLRAD2, SMG9, PIBF1, AKAP8L, TNPO1, KBTBD4, SGCE, PKIA, RIMS3, SLIT3, RARA, KRTAP25-1, DHX30, ARHGEF3, NDUFS6, CADM1, HS3ST3B1, SEMA4B, C6orf62, HNRNPAB, ZSWIM2, VAMP2, PGAP4, ROMO1, PLPBP, ZSCAN25, KL, ELP5, NSG1, SMPDL3A, RIMS2, PLEKHG4, PHOSPHO2, LMF1, H2BC21, ARL8B, TACC1, MCEE, VEZF1, TMEM248, FAM177A1, TMCO1, KCNQ2, NMBR, RCC2, MCF2L2, CCT6A, NTRK3, KATNAL2, KITLG, PCDH7, RGPD5, GALNT14, ZNF365, SREK1, B3GALNT2, TSC22D1, CCDC80, AKAP12, HNRNPU, B4GALT6, ATP5F1C, HTT, RTN4, SIRAL2, RWDD2A, RPL15, KANSL1, SPATS1, PHKB, PPP1R12B, ENSA, TULP2, DPY30, DYNC1H1, CD38, H2AC19, ANAPC10, ARID1B, CLHC1, INHBB, RAMP2, GABRG2, ARSJ, SETBP1, MRPL4, FABP3, PPP1R10, PTMS, FANCG, SF3B5, GNL2, ISOC1, TRMU, GNL3, ILRUN, GPD2, CDKN2AIP, CLIP3, FUZ, TP53RK, MYO1D, SRPRA, CEP126, PTPRB, WASF1, BCL2L11, ATXN2L, FAM151B, ZNF675, CYFIP2, IGSF21, PPP3CA, GRK2, NUP160, OLFM2, ACTRT3, YIPF5, MEX3B, NIN, POLR2C, RNH1, OPTC, ILF3, NEDD4, ZMYND8, TMEM108, CASTOR2, TMTC1, KCTD13, BHLHE41, AMIGO2, IL34, SLC2A13, RAB3GAP1, RALGAPB, ENPP4, CNP, SKIDA1, ZNF764, ZBTB7A, DCP1A, AMD1, PAOX, CPLX1, PGS1, IGSF11, ANKRD11, PNMA1, ANKMY2, YWHAG, TMCC3, EFNA3, TRPC3, BRK1, RNF169, IQCB1, PCCB, PCDHA2, GNS, HOPX, VDAC1, DPP6, CELF1, B3GAT1, HSF2, RUSC1, RCE1, GABARAP, ELOVL4, HELZ, B3GNT2, H2BC5, BTD, LIMK1, ALKBH2, NGEF, GLRX5, PIAS2, ECT2L, MMP16, CAMK2G, CBLN4, UBE3D, MPDZ, MYBL1, GABBR1, CARF, ZNF709, ZNF749, BORCS5, GABRB3, EIPR1, LASP1, CAPN7, TRERF1, STBD1, TBCEL, ATP6V0E1, COMMD9, ITGA2B, IRF6, H1-4, RPA1, FAM169A, LRRC4C, IFNK, RNASEH1, CTSO, STX1B, ZC3H14, DIP2C, NOTCH3, NAA38, LMO7, ANXA4, KLF15, P2RX7, MTA3, GPN2, HS3ST2, KMT2E, CD320, MBD6, SHANK2, LHFPL6, PDE6H, MAD2L1BP, ELK4, BMPER, CAMTA1, PRICKLE2, BORA, GNAI3, CHN1, FARS2, GLT8D1, FMNL2, STAC2, SCML4, SENP8, AKR1B10, LIX1L, PIP5K1C, AFF3, PAIP1, TFAP2A, KATNB1, SLC10A7, DDR1, LSM10, CDIP1, ULK4, IGHMBP2, ARHGEF7, RPL13A, AKAP6, RHNO1, PSMD9, FKBP10, GNAQ, ITGA8, CHML, U2SURP, EGR4, ZNF267, RBM18, APOC1, BORCS8-MEF2B, ZMPSTE24, CHD5, KIAA0930, DCHS2, ATOH7, RAD51, CIAO2A, SCAI, DLG2, MAP7, AASDHPPT, ADAMTS2, HECW1, APIP, FADS6, OMA1, CRYZL1, WDR81, KYAT3, CDH18, CCHCR1, CHRNB2, MRPL43, WDR36, TCF25, BRD4, GALNT2, DTX4, WBP4, SRRM3, EGFLAM, DAAM1, FANCF, PPM1L, LIAT1, SON, PIK3R5, GOLGA7, YLPM1, MTA2, FDFT1, DPYSL2, SUPT7L, TOR3A, TBCK, HTR4, ATP2B2, EEF1A1, PPID, MAP3K5, PIGL, JUND, TMEM263, PTPRJ, FAM111A, RBM15, OVCA2, GINS2, EAF2, H2AC21, PSTPIP2, KDSR, EBAG9, CAPN10, SIRT2, COPS7B, ZKSCAN7, ITPKC, AARSD1, ARHGEF18, FKBP4, PREP, GPR6, FBXL6, ME3, GET4, LZIC, URB1, ARHGAP21, PAPSS1, LYSMD4, GLYR1, OSBPL8, PIGG, SH3BP5L, GFOD2, CYP4X1, SRPK2, MOXD1, EOGT, TBC1D5, HGS, KCNA4, GUCY1A1, TTC17, ANGPTL5, STAR, THBS3, PAFAH1B3, SYT16, BCL6, SOX8, ZNF454, DYNC2LI1, RBM17, NABP1, ZNF202, GPR22, PCDHA3, UBLCP1, SLC25A42, DSTYK, UBXN6, CALM2, GATAD2B, TMEM132C, SYT11, STRA8, SYCE2, COMT, ZDHHC16, CLEC16A, POLR1H, PCDHAC1, CYTH3, RCL1, GTF2A2, PIGK, PEX6, FIGN, TAFA1, CLDN1, NISCH, C19orf25, GSTA4, ADAM19, PAN3, BDP1, FBXO31, ABRAXAS1, LTAP1, MAP6D1, FAT3, FBXO32, RBMXL1, WIPF2, NAV1, CCDC112, SEC62, TKFC, SLC4A4, MRPL16, FOXM1, RRAGD, KCNC2, ARF3, OSBPL3, LYSET, TMEM74B, MB21D2, PDZD8, MGAT4C, PECR, ENPP5, FAM135B, LY6H, ITGA2, SLAIN2, SNTG1, STX8, NCOA6, SLC25A32, DPP9, SPSB4, SYNE1, THUMPD2, PREPL, RBM20, ZCWPW1, MICOS10, TOX, ASAP1, PTPRS, ANKS1B, SPPL2A, C18orf21, AKAP10, PLA2G7, GRID2, NKIRAS1, KCNIP3, PBX2, KCTD5, NRG2, LHFPL2, ECE2, TSPAN9, CDH2, TK1, SMIM14, CTSL, OSGEPL1, RAB3C, IGF1, GOLGA7B, HIC1, PEDS1-UBE2V1, PRAG1, HERC3, AP1AR, PELI2, HNRNPA2B1, EXOSC1, SLC4A8, SMAD9, WRN, ELF2, YPEL1, TRIM9, CCDC85A, TTC29, VRTN, SCARF2, RERE, TPST1, MAP1A, CBY1, ZNFX1, TRABD, UBXN2A, CCSER1, CHCHD1, BSDC1, NOTCH4, SNAPC1, CHRNA7, VSIG10, ERCC4, PRR19, TOP2B, MRPL37, NXPH3, METTL3, AFAP1, DNAJC6, NUBPL, LMBRD1, MYO9A, CSTF1, HRK, ATG10, PPME1, PTPRN2, YOD1, MCM6, ANKRD9, CCDC25, DDX49, RUNDC1, RASAL1, NAPA, PCDHA4, KCTD16, ERGIC1, PDGFC, VWA5B2, CHRM2, MRPL58, ZEB2, PCDHA13, DNAAF10, FAM161B, CRYGA, TOMM70, RXRB, ATP6V0A1, WDR12, PPP1CC, MCU, PRKCE, CIT, DDX18, ITPR3, TOP6BL, CNPY3, AURKA, STMN3, DAP, VSTM2A, CCR10, ST8SIA5, SPTBN4, GPSM1, GCC2, SAE1, PSAP, ZGRF1, SYF2, CCM2L, CACNA2D2, SRP14, FAXC, SBF2, NTM, YEATS2, NUCB1, KIF21B, NOP53, CPSF6, PTGFR, MIS18A, APBA2, MTFMT, NPC1, TTC9, SIAH3, KANSL3, EIF2S1, SYTL2, HTR2A, MPV17L2, NUDT15, CADPS, FUBP1, NEMF, AKAP7, CLVS1, ADGRG6, NSF, BIN1, MREG, LNX1, MOB3B, TBC1D2B, MLXIP, TMEM94, TIMM29, SLC7A14, PTPRC, ZNF804A, CALM1, FGF9, CTSB, PAPOLG, ARMC7, PATJ, PCDHAC2, WRNIP1, CACNG3, BRD8, SEPTIN7, OMG, PTDSS2, ACVR2A, PDHX, ISCA2, ECE1, CDO1, SZRD1, LDB2, VCAN, STX6, CAPZA2, GAS7, IFNGR2, PCDHA10, SERPINI1, MATR3, SLC52A2, ABHD16A, PPP2CA, SIRT1, CDC34, GCFC2, MAK16, ZCRB1, NECTIN3, BMAL2, GCDH, CECR2, PKNOX2, CYGB, PLK4, SH2B3, ADCY1, EED, NUP85, UBAP2L, ZNF576, LIMCH1, BZW2, LDAH, RNF24, ELOA, ZNF771, LRRTM2, CELF5, OSBP2, ALKBH6, WDTC1, CFAP52, CTDP1, PLAAT5, TMEM217, SHF, TAF4B, ZNF189, TLK1, INSIG1, SYT1, TMEM220, DLG4, PHF19, NME1-NME2, NEDD4L, ABAT, MAP3K9, ARL4D, OSBPL9, SNX8, TMEM86A, CTNNA1, NFS1, CHTF8, ZNF777, SYT12, NYAP2, DDB1, GLRB, POU6F2, UBR5, DIMT1, PHAF1, FAAP20, ZNF428, DDX59, HOOK3, GTF2E2, RNF5, ADAMTS6, EIF4A2, ITSN1, KIAA0753, BSCL2, DKK3, NFASC, PRR4, WWTR1, PIGT, SCAND3, TMEM25, SPMIP2, TAS2R14, KLHDC2, TXNDC11, MTMR11, BRD1, MINDY4, RASA2, CBLL1, TSEN34, HNRNPUL2, MYADM, ATAD5, DOCK9, CHCHD6, HMX2, ZNF229, SPMIP4, EZH1, YIPF2, PRRT3, EPS15, PDS5A, UNC79, C2CD3, AMER3, POU2F1, AP3S2, CRMP1, SYPL1, DCAKD, WDR19, GALNT12, KIF13A, BRAF, HASPIN, SKIC2, SLC6A2, MARK2, RTN4RL1, SNAPC5, DTNBP1, CPEB4, LRP1, CHMP1B, NPC2, MIA2, ZNF195, CHID1, GART, ZBTB37, AAK1, CLP1, JTB, SPRYD4, SEMA6A, DTNA, SGIP1, ICA1, SMAD3, SCRT2, CCDC32, PRKAR2B, CREG2, MORN4, SNTB1, LRRC4B, ZSWIM7, CDK2, NDUFC2, BLTP3B, ZRANB1, PPWD1, LONRF2, PCDHA1, CDH15, RPE, IER5, GPC1, ERO1A, ILDR2, OSR2, CBX3, PRSS16, TPGS1, ADO, FAM43B, CEP112, SST, PANK1, C10orf95, PCBD2, CPNE5, SIK1, CDK14, MAGEF1, PCDHA7, ZNF121, FHL2, NMNAT1, THUMPD1, SLC38A6, PSMA5, ZDHHC2, PPP1R3E, LRMDA, USP48, SLC36A1, CSTF2T, TMEM178A, CFTR, ZNF184, ITPK1, MAPKAPK5, ATXN7L1, ATXN7, KEAP1, ZNF546, ADORA1, RPS2, MTX1, PRDX1, TTBK2, NOVA2, PJA2, ODF2L, PRRT4, NCKAP5, STK40, HSPA6, KIF1B, LINS1, GPI, MAPDA, RPN1, LARP7, ARHGEF10, CPE, NMNAT2, GNPDA1, MPV17, RASSF5, IFFO1, CDH13, CTBS, BABAM2, PRDM10, KCNH2, ATF6B, CKAP5, TENT4B, FAM174C, SYT17, JMJD1C, ZNF438, CUTA, ENTPD8, APPBP2, SMAD5, EIF1B, ALKBH8, DEDD, REEP2, SNW1, ANG, ZBED4, SLC16A13, SLC37A4, FBXW4, ADAMTS19, GNB5, UFSP2, EMILIN3, TMEM50A, PDLIM5, CHCHD2, SPATA20, MTUS2, OPTN, CBX5, KHDRBS1, GALNT17, DYNC1I2, PRPF38B, POMGNT1, SMARCA5, GPR108, TXNDC12, KBTBD6, LONRF1, TTC39C, SCGN, SLC6A11, MAP2K7, FASTKD2, HMOX2, ZSCAN18, MAGI2, CALHM1, LAMB1, LSM12, PABPC1, VPS8, PRICKLE4, ERCC6, ISM1, WDR33, LIN7A, RRP15, DOP1B, SPINDOC, ZNF835, COA4, TRIM27, DPH1, RBM28
Column: 12974_2023_2987_MOESM8_ESM.xlsx-Sheet1-Table_S7_Hypermethylated_and_hypomethylated_genes_found_in_brain_tissues_of_female_LOAD_patients
Caption: 9,032 genes, and 3,079 hypomethylated loci corresponded to 2,399 genes (Fig. 5D, Additional file **8**)  Additional file 8: Table S8. Hypermethylated and hypomethylated genes found in brain tissues of female LOAD patients

Genes (1011): PTGIS, ADH1A, MAN1C1, CPD, EMSY, CDH5, ZSWIM1, PLPP3, TLE1, MAST4, NRP2, MINK1, CDS2, SSC5D, GRIK2, ENDOU, PPARGC1B, MROH6, LRRC8A, DPY19L1, MOB3C, MED15, DMKN, CHRD, PPP1R13B, FOXP1, FAIM2, SRP68, ARRB1, SHROOM2, SENP6, DPP4, NEUROG3, MTA1, OR2M5, MYRF, TBL1X, PPARD, TMEM39B, FMNL1, MRTFB, FBLIM1, TJP3, SLC22A5, SLC2A1, LAG3, SRGAP2, ADGRF4, ATXN7L1, TNFAIP8, RPS6KA2, NRSN1, ARID5B, TMEM40, PLPP1, OGDH, SLC12A6, GPD1, BAHD1, INCENP, ASB4, MYO5C, PDLIM7, YIPF6, BAG3, COBL, SPG7, MB21D2, CCDC57, KRABD1, LMX1B, CAPN9, PGPEP1L, PSORS1C1, DAAM1, ZBTB7C, MAB21L4, VEZF1, SLC25A42, CMTM6, OTOG, PIK3R6, TSPAN14, SLC2A10, TBCD, CEP128, STK39, RASSF7, ABCB8, AMPD3, ACTN4, RAPGEF5, P2RY2, NPC1, ANKRD44, TRPM3, KDM2B, MED12, ADCY3, TACC2, DOK7, BIN2, RUNX2, MZB1, BCAR3, UPF3B, FAM167A, FLOT1, PLXND1, JPH1, NOVA2, L2HGDH, SH3PXD2A, MSS51, FERMT3, NOTCH1, TBC1D14, ACER3, NPHP1, MGRN1, PVALEF, ZNF407, SYNGR3, SCNN1D, LRRC59, DIPK1A, TET3, SORCS3, EEF1E1, LOXL2, CCDC150, ARNT2, MRPL13, CUL2, SEPTIN9, SDC4, CAPS, BOK, CYFIP1, KLF12, PCGF3, RALGAPA2, KCNK3, NHSL1, RGS10, MACROD1, NID1, TRIM29, KLF13, SMAD6, MAEA, RBM5, DDX47, PTTG1IP, GRID1, ZNF652, KCNH2, ZDHHC18, GASK1A, TTC39C, PTER, AGTPBP1, DNAJB2, TENT2, ARAP1, LPIN1, ANXA5, ATOH8, PTGES, RXRA, PTPN14, SOX2, GMPPA, SLC36A1, MAP4K5, SORL1, KANSL1, TRIM10, PAPSS2, SLC43A1, MUC20, BSG, FNBP1, RXFP4, TAFA5, RRBP1, NBEA, SPATS2L, TRAF3, RGS3, LPCAT1, SLC51B, TBC1D10C, GIGYF1, CCSER2, HEXA, RBL2, TUFT1, MKNK1, P4HA3, SCOC, SH3BP5, VWA3B, PRKCH, PIP5K1C, TBC1D16, IGSF9B, THRB, CHDH, MARK4, E2F2, DPH1, GPATCH1, RAPGEFL1, SLC11A1, RAMP1, TRMT2A, PTAFR, SH3BP2, MFSD6, DLGAP4, ADAP1, STPG1, WDR25, YWHAG, SLC17A8, LY6G6C, SEC14L1, EPN1, SLX4IP, UQCC1, PSAPL1, ABCB4, P2RX3, PKP3, BMP1, AHNAK2, ATXN1, CORO7-PAM16, KDM4B, PEBP4, PRR5, GPR63, FNDC3A, FADS2, EMX1, CNKSR3, UBE2O, HM13, SPSB1, UXS1, ST8SIA4, CRYBG2, JAG1, YPEL2, TEX15, ARHGEF3, TAF3, GSE1, IL27RA, XPNPEP1, LMTK1, PIGS, IFITM10, ACOX2, IFT54, BCO1, MGAT4B, IRS2, GJA4, PLCD3, ITPK1, NFIC, EXT1, C1orf21, TMPRSS6, KRT13, SFXN1, MED1, SAP30BP, C6orf132, SYN3, RAB30, SLC7A2, IL4R, RAB37, CD82, KIAA0319L, CTBP2, PITPNM2, HMGXB3, CAMSAP1, MYLK3, ACKR2, RAD54B, SLC9A1, CADM3, ZNF609, FOXN3, COL7A1, PDLIM5, SAMSN1, KIF3C, USP6NL, GMDS, SERPINF2, RASAL1, TOM1L2, CDH8, CHST11, NTN1, MAST2, GAPVD1, NUFIP1, TANGO2, RPIA, ANXA2, MAP2K2, DLG5, PCDH7, BCKDHA, CAPN2, STEAP4, ANKRD11, TBC1D10A, GPRC5D, NBPF20, KCMF1, ASPG, PIGT, KMT2A, PKP1, APP, SGPL1, GSPT1, PAGR1, ZNRF2, IL6R, KIFC3, HIP1R, MATK, RPRD1B, SEPTIN10, ADHFE1, SCARB1, SREBF2, SIAH2, BORCS5, TRIOBP, RASSF3, SIK1, PLXNB2, LFNG, APOBEC3C, INPP5A, UCMA, CGNL1, RALGDS, ESF1, DPYSL2, TIAM1, KIAA1217, CSGALNACT2, LEFTY1, TCF7, DISC1, TBCB, SLC44A4, IGSF8, MYG1, LRP11, COMMD3-BMI1, NCKAP5, LHFPL2, EVL, MICALL2, COMMD3, ZNF395, RASA3, FOXN1, YAP1, NOSIP, MVP, MIGA2, MVB12B, TRIO, LLGL1, RPH3AL, PFDN1, ARHGEF16, DDA1, APOO, JADE2, NTHL1, NFAT5, ITGAE, PFDN5, GRK5, YARS1, SNRNP40, MTA3, C1orf226, ITPR2, SPIRE2, KCTD15, LRIG1, MPG, PDLIM2, REEP6, BMAL1, PLEKHA5, TTC7A, ARHGAP17, PARD3, MBD3, CDKN1B, DNAAF1, EPHA2, IL32, SLC4A11, PRKCD, UNK, CORO1C, IRAK2, SLC28A1, ZFP36L1, MATN2, CDIN1, F7, TNXB, RFX8, UNKL, MEAF6, TULP4, CLDN14, DIP2B, ALDH3A1, ARHGAP10, APBB2, FLNA, MRPL38, FAM53B, SETBP1, RNF207, LYN, ZFHX3, TRIT1, PLEKHG4, GTSF1L, IL17RE, PEPD, SUSD1, SLC1A5, UBR5, TUBB3, VPS37C, GALNT9, BCOR, SSR3, GREP1, BTBD19, PITPNC1, RALB, ANXA11, CDKN1A, FNDC11, IFNGR2, CCNJL, SMURF1, SRSF4, EXOC5, ECE1, HELZ, PPIL6, GFOD1, NFATC2, RIN2, PGGT1B, RILP, TMEM9, SPARCL1, FAM178B, PAFAH1B1, CAP2, MAPK8IP3, SORCS2, SYNE1, MSANTD3, CRACR2A, TIMP2, HGFAC, TUBA1C, SLC35F2, PALMD, PTPN22, SGK3, KLC1, ATP8A1, ITPKB, ZMIZ1, CD9, TNS3, KYAT1, PRKDC, SLCO3A1, CHCHD5, PCDH19, NEDD4L, TMEM63C, KRT80, SLC35D4, CTIF, SACK1A, LRRFIP1, KRT8, GLI3, INTS9, ACTB, DENND2B, MDGA1, FAAP20, CD59, CDC42EP4, FAXDC2, ALOX12B, NEDD4, RNF170, SYTL1, TBC1D1, MBTPS1, MLXIPL, CABCOCO1, EMD, GPC5, PLOD1, EXOSC7, GCOM1, NYAP1, VAC14, C20orf141, USP28, FLT1, NOS1AP, TARS3, GCK, TANGO6, ARHGEF12, PDGFA, NIBAN1, NEBL, SUCLA2, LARGE1, CSTPP1, INF2, SLC26A4, DCDC2, ITGB5, C8orf44-SGK3, TEN1, PI4K2A, ADGRF5, EPC2, ARMH3, CELSR1, PKM, ADIPOR2, TMPRSS4, MYBPHL, CNR2, SIGLEC1, MYZAP, MSANTD1, TTC39A, TCEA1, ITGA5, NCKAP5L, ADAMTS17, PLXDC2, EPS15L1, DNAJB6, MYO18A, IRAG1, THAP12, ST3GAL3, URB1, SKI, TOMM22, NECTIN2, EFHD2, GTF2IRD1, MCPH1, SHISAL1, UCN2, ATXN10, MEGF6, SQOR, VWF, LSMEM1, GTF2F2, RBM19, FAM120B, CDYL, S1PR4, DCTN1, AGFG1, HPCAL1, BBX, MGAT3, DLG4, SCUBE2, UTRN, THPO, ENPP3, CHRDL2, BTBD2, BRD8, FHAD1, GREB1, MYO5B, MYO1B, SSH3, RAC2, ABCA1, CENPP, CASZ1, RNF145, LIMK2, ARHGEF10L, PHF11, CDC14A, BMERB1, MACF1, ABCD3, INPP4B, FNDC3B, HHLA2, PRKAR2A, IGF1R, MROH1, ZNF804B, RAB2A, GATAD2A, CD68, MVK, TSC1, C1QTNF6, KIAA1549, GDPD5, CREB5, NDUFA12, CBFA2T3, ELL, CELSR2, SMYD3, MCM2, LOC728392, HECW2, GNG7, SMIM1, RMDN3, SSBP2, RGS12, ADORA1, SMIM13, TNIP1, SSBP3, DRC12, DNAJC12, BAIAP2L1, BIK, RHOBTB2, SCNN1A, SEMA3F, TECR, CORO7, RANGAP1, FAM234B, PWWP2B, SLC16A1, SH3KBP1, TRIM62, EEA1, ATAD1, NBPF10, DAXX, MAP2, MAPK10, PDK2, CTSD, MYLK, TBC1D9, CLCN1, CABIN1, AJUBA, ASCL2, SLC12A4, PCED1B, ANGPT2, LMNA, CUX1, SNED1, TK2, PPP1R16B, THRAP3, R3HDM4, TM9SF4, WDFY4, DOCK10, PLA2G4B, CDK5RAP1, COQ4, DIP2C, SLC7A5, CCNY, OTULIN, SLIT1, SYNGR1, CD58, KLK6, GALNT2, NAT14, PODXL, TANC1, TMEM184B, TRMT44, DOP1A, P4HA2, CCRL2, MICALL1, RHOU, PREX1, SERPINA1, EEFSEC, MDH2, AQP1, NF1, EGFR, LY6D, CCR5, EPHA6, ANKRD28, SUN1, MAP6, PKP4, IGFBP4, GRHL2, CREBBP, KSR1, SLC44A1, DST, NECTIN1, ADCY2, CSF1R, PLXNA1, SH3RF1, TCF7L2, CYTH4, AKAP1, ICAM2, CMC1, KLHL8, TBC1D22A, ITGB2, SFTPC, SLC9A2, BLTP3A, ZNF516, PUM2, APOA1, ERG, PGS1, ABCC8, KAZN, CDK19, GLS2, THSD7B, IMPDH1, AHDC1, HIPK2, COL18A1, LRRC20, BCL7C, TAB2, NTN4, LAMA5, ZCCHC24, HERC3, CD81, SAMD10, MIX23, C15orf62, UST, MSI2, ULK1, NFATC1, FA2H, ACOT7, SOST, TST, NOL9, MED24, MCF2L, LIPG, PNKD, WDR33, ANKRD40, MYOF, KCTD1, PDE1A, LYPD6B, TNFRSF1B, ITPR1, TDP2, D2HGDH, EPS8, PRSS21, RARB, ABCC3, DCLK1, ABLIM2, NLRP1, POLR2I, CERS6, WWC2, R3HDM2, CHD9, PADI4, KCND3, COXFA4L3, DAD1, TNFRSF19, PDZK1, SBF2, RFX4, SPMIP6, MICAL3, ARF1, ATP6V1C2, ABHD5, ATOSA, DRC8, ITGB3, DYNLT4, DNAJC17, PRSS23, C5AR2, PDZK1IP1, DLG2, SPOCK1, CACNG6, SAMD9, JMJD7-PLA2G4B, TBC1D8, RAB31, TMC7, HSPBP1, HIVEP2, PBX1, RARA, SLC7A8, EXOG, WDR64, ANO1, PLD4, RNF123, CHCHD3, PMEPA1, CDH18, VAV2, GALNT6, BRSK2, CYTH1, CSDC2, LGR4, STARD13, MPST, KLC3, ARID3A, TRABD2B, IFFO2, SPRED2, IL1RN, LARS1, CSGALNACT1, SLC12A7, FBXW7, TCEA2, RBMS1, EXOC3L4, BRME1, HIVEP3, FXYD3, DAZAP1, ASIC3, NYAP2, DOCK9, CES4A, ELP3, ALDH3B1, SREBF1, GPSM1, MLLT10, PXDN, POLRMT, NEK10, SUSD4, RAET1E, LMO7, SLX9, GTF2I, AGAP1, GREB1L, COQ8A, TJP1, ARID1B, WWTR1, ENPP1, KDM6A, PHACTR4, HIP1, RFX3, RPTOR, FARP1, QSOX2, BABAM2, ETNK2, NSMCE1, PSD3, STRA6, PKIB, DOK4, CATSPER4, ACOX3, RALA, TNFRSF13B, SLC35F1, CMIP, SPTBN1, FIBCD1, CSRP1, RNF216, TTC6, NHERF2, DNMBP, SYT1, CLEC16A, PACS2, DGKZ, PRKCE, EIF2AK4, EIF4E3, IRAK1BP1, KLHL3, ATP9A, LMTK3, LTBP2, ABCB9, FRRS1, ATRNL1, TWSG1, WWOX, SLC24A3, RHOF, NDST2, GNAO1, SRRM3, IQCN, NINL, NADK, OSBP2, CAV3, FBXL18, DYNC1LI2, FOXJ3, HCN2, SNX29, PRDM15, RAI1, LPP, NECAB1, DNAJA1, TINAGL1, ATP6V0A1, NCOR2, ARFGEF3, E4F1, MFHAS1, SYTL2, UBXN11, VARS1, ARSG, MYO16, SIK3, EDN2, HMCN2, MST1R, PTGER1, TFRC, ZBTB7B, SLC16A5, HK1, KRT16, PACSIN2, FABP5, PARD3B, GPD1L, CEP250, ABCC1, CTRB2, SDHB, NHSL3
Column: 12974_2023_2987_MOESM8_ESM.xlsx-Sheet1-Unnamed_2; 12974_2023_2987_MOESM7_ESM.xlsx-Sheet1-Table_S6_1_125_estrogen-responsive_genes_identified_from_the_DNA_methylome_profiles_in_MCF-7_study

Paper: PMC10765928 (part 1 of 2)
